Paper: PMC7610593 (part 2 of 2)
Gene lists read by software from the paper's tables and supplementary files (Rummagene). Names were converted to human gene symbols, whatever the organism studied; row order is not kept.

Column: EMS117746-supplement-Supplementary_Tables.xlsx-S_Table_2-Unnamed_11
Caption: with up to 10 guides per gene (median number of sgRNAs per gene: 7) (**Supplementary Table 1**)
Genes (180): ACAD11, ACIN1, AEBP1, AGAP3, AIP, AKAP13, AKIRIN2, AKT1S1, ALDH7A1, ANKRD42, APEX1, APTX, ARHGEF2, ARL6IP4, ATAD2, ATF4, BHLHE40, BOK, BRIX1, CASP9, CCNL1, CDC40, CENPB, CIAPIN1, CITED2, CNOT4, COIL, COPRS, CPSF7, CTNNBL1, CTSB, DCP1B, DEK, DFFA, DGCR8, DGKH, DHCR7, DHX35, DMAP1, DNAJB6, DNAJC7, DNAJC8, DNMT3A, DNTTIP2, DTD1, DUSP22, EDF1, EED, ELF2, ELK1, EMG1, EPB41, FAN1, FANCE, FDPS, FMR1, GADD45B, GGNBP2, GSTP1, GTF2I, GTF2IRD1, GTPBP3, H1-10, H2AC11, H2BC17, H2BC3, HDAC6, HINT3, HMOX1, HNRNPA2B1, HOXB4, IFT38, IKBKG, IMPDH2, INO80, IQGAP1, KCTD13, KLF16, L3MBTL3, LAP3, LEMD3, LIMD1, LMO7, LOX, LYRM1, MACROD1, MBD6, MCM9, MED13L, MED19, MEF2B, MEF2D, MFN2, MID1IP1, MIER2, MLXIP, MOCS2, MORC2, MOSPD1, MRFAP1, MSL1, MSL2, MTPAP, NAA35, NARF, NFIC, NFU1, NGRN, NOM1, NUP153, NXF1, OSBPL3, PAPOLG, PARK7, PBX1, PCIF1, PER2, PER3, PEX2, PIGH, PIP4K2B, PLEKHA1, PLEKHA2, PLSCR1, POLQ, POLR1D, PPP2R3C, PPP2R5A, PRDM8, PTPN11, RAB1A, RALGAPA1, RBM10, RBMS1, RCAN1, RELA, RNF187, RPL28, RPS18, S100PBP, SENP3, SESN2, SETX, SFMBT1, SH2B1, SIN3B, SKIC2, SLC30A5, SLFN5, SLX4, SMAD9, SMCR8, SNAP29, SNRPA, STAT5B, SUMO3, SYVN1, TADA1, TADA2B, TAF9B, TFAP2A, TGIF1, THRA, THRAP3, THTPA, TIA1, TJP2, TLE5, TOP1, TRADD, TRIM35, TSC22D1, TTLL5, UBAP2L, UBXN6, UNKL, UPF3A, USB1, WDFY1, ZFTRAF1

Column: EMS117746-supplement-Ext_Fig_2.xlsx-S_Fig_2d_right-Gene
Genes (2206): AAAS, AATF, ABCC1, ABCF1, ABI1, ABT1, ABTB1, ACAD11, ACAD9, ACIN1, ACSL6, ACTR1A, ACTR3, ACTR5, ACTR8, ACTRT3, ADAM12, ADD3, ADH5, ADH7, ADIRF, ADNP, ADNP2, ADPRS, ADRM1, AEN, AFDN, AFF1, AFF4, AGAP2, AGBL5, AGTPBP1, AHCTF1, AHCY, AIFM1, AIMP1, AIRE, AKAP11, AKAP13, AKIP1, AKIRIN2, AKR1B1, ALDH7A1, ALG2, ALKBH7, ALKBH8, ALMS1, ALOX15, ALOX5, ALX3, ALX4, ALYREF, ANAPC10, ANAPC11, ANAPC13, ANAPC2, ANAPC4, ANAPC7, ANKHD1, ANKRD1, ANKRD11, ANKRD17, ANKRD42, ANKRD54, ANKS1A, ANLN, ANO7, ANP32B, ANXA11, AP1AR, AP3B2, APEH, APEX2, API5, APLP2, APOA1, APPL1, APPL2, AQP1, AQR, AR, ARGFX, ARGLU1, ARHGAP39, ARHGEF11, ARID1A, ARID1B, ARID3C, ARID5A, ARID5B, ARL2, ARL2BP, ARL3, ARL4C, ARL6IP4, ARL8A, ARL8B, ARX, ASF1A, ASF1B, ASH2L, ASRGL1, ASXL1, ASXL2, ASXL3, ATAD2, ATE1, ATF3, ATF6B, ATF7, ATF7IP, ATMIN, ATOH8, ATP1A3, ATP23, ATP5F1A, ATPAF2, ATRIP, ATXN1, ATXN2, ATXN7L3, AVPI1, AXIN2, BABAM1, BABAM2, BAG1, BAG6, BAIAP2L1, BANP, BAP1, BARD1, BARHL1, BARX2, BAZ1B, BBX, BCAT1, BCCIP, BCL10, BCL11B, BCL2L1, BCL2L10, BCL3, BCL6, BCL6B, BCL9, BCOR, BDP1, BECN1, BEX3, BEX4, BHLHA15, BHLHE23, BIRC5, BIRC6, BIRC7, BLCAP, BLOC1S2, BLVRB, BMAL2, BMI1, BMS1, BNC2, BNIP3, BOD1, BOK, BOP1, BRD8, BRF1, BRF2, BRIX1, BRMS1L, BRPF1, BTBD8, BTD, BTF3, BUB1, BUD13, BUD23, BUD31, BYSL, C10orf90, C17orf58, C1QBP, C1orf35, CA9, CAB39L, CABLES2, CACUL1, CAD, CALCA, CALCOCO1, CALCOCO2, CALM1, CALML6, CAMTA2, CAND1, CAPN3, CAPS, CARM1, CARMIL1, CASP2, CASP7, CASP8, CBFA2T3, CBL, CBLB, CBLC, CBX2, CBX5, CBX6, CBX7, CCDC87, CCHCR1, CCNA1, CCNA2, CCNB1, CCNB1IP1, CCNC, CCND1, CCND3, CCNE2, CCNF, CCNH, CCNJ, CCNL1, CCNL2, CCNO, CCNT2, CCNY, CCS, CCT2, CCT4, CCT5, CD2BP2, CDAN1, CDC123, CDC14B, CDC16, CDC23, CDC25A, CDC25B, CDC25C, CDC27, CDC45, CDC5L, CDC6, CDC73, CDCA5, CDCA7L, CDCA8, CDK2AP1, CDK5RAP2, CDKN1A, CDKN1C, CDKN2A, CDKN2AIP, CDKN2D, CDT1, CDYL, CEBPB, CEBPZ, CECR2, CELF2, CELF3, CELF6, CENPK, CENPV, CENPW, CEP250, CEP290, CEP350, CEP43, CEP55, CEP57, CEP78, CEPT1, CERK, CERS2, CERS3, CERT1, CFL1, CHAF1A, CHAF1B, CHAMP1, CHCHD1, CHD2, CHD4, CHD7, CHMP2B, CHMP3, CHP1, CHTF18, CIMAP3, CINP, CIZ1, CKAP2, CKAP5, CLASP1, CLCC1, CLDN19, CLIP1, CLNS1A, CLTC, CMAS, CMPK1, CMTM8, CNOT3, CNOT6L, CNOT8, CNOT9, CNTROB, COG3, COMMD1, COMMD6, COPG1, COPRS, COPS2, COPS3, COPS5, COPS6, COPS7B, COPS8, CORO1A, CORO2A, COTL1, CPM, CPNE1, CPS1, CPSF1, CPSF2, CPSF3, CPSF6, CPT2, CRACR2A, CRCP, CREB3L2, CREB3L3, CREBL2, CREBRF, CRK, CROCC, CRY1, CRYAA, CSE1L, CSRNP1, CST11, CSTB, CSTF1, CTBP2, CTC1, CTCF, CTDSP2, CTH, CTNNB1, CTNNBIP1, CTNNBL1, CTR9, CTSA, CTSB, CUL1, CUL2, CUL3, CUL4A, CUL4B, CUX1, CUX2, CWC15, CWC27, CXXC1, DACT1, DAXX, DAZL, DBF4B, DBR1, DCAF1, DCAF13, DCAF17, DCAF7, DCLRE1A, DCLRE1C, DCP1B, DCP2, DCTN2, DCTN3, DDB1, DDIAS, DDN, DDX1, DDX17, DDX18, DDX19A, DDX19B, DDX21, DDX23, DDX25, DDX39A, DDX39B, DDX3Y, DDX42, DDX46, DDX47, DDX5, DDX50, DDX51, DDX54, DDX56, DECR1, DEDD, DEF6, DESI1, DFFB, DGCR6, DGCR6L, DGCR8, DGKH, DGKZ, DHCR24, DHCR7, DHRS2, DHRS4, DHX15, DHX33, DHX35, DHX36, DHX8, DIDO1, DIMT1, DIS3, DIS3L2, DISP3, DLG1, DLGAP5, DLST, DLX2, DMAP1, DMC1, DMD, DMRT1, DMRTA1, DMTF1, DNA2, DNAAF11, DNAAF4, DNAJA3, DNAJC2, DNAJC8, DNASE1L3, DND1, DNMT1, DNMT3L, DNPH1, DNTTIP1, DOCK7, DONSON, DPF1, DPF2, DPP3, DR1, DRAP1, DRD1, DRG1, DSCC1, DTD1, DTNBP1, DTX2, DTX3L, DUSP10, DUSP21, DUSP3, DUSP5, DUSP8, DUT, DVL2, DYNC1H1, DYNC1I2, DYNC1LI1, DZIP1, E2F2, E2F3, E4F1, EAF1, EAPP, EBNA1BP2, ECD, ECSIT, EDNRB, EED, EFNB1, EFTUD2, EGLN1, EGR2, EHHADH, EHMT2, EID2B, EIF1AD, EIF2B5, EIF3A, EIF3E, EIF3G, EIF3K, EIF4A3, EIF4E, EIF4ENIF1, EIF6, ELAC2, ELF2, ELK3, ELL, ELL2, ELL3, ELOA, ELOB, ELOF1, ELP2, ELP3, ELP4, ELP5, EMG1, EML4, EN2, ENG, ENO1, ENSA, EP300, EPC1, EPC2, EPM2A, EPN1, ERCC1, ERCC2, ERCC4, ERCC6L, EREG, ERF, ERI1, ESF1, ESPL1, ESRRA, ESRRG, ESS2, ETAA1, ETHE1, ETV5, EVC2, EVX2, EWSR1, EXOC8, EXOSC2, EXOSC3, EXOSC4, EXOSC5, EXOSC8, EXOSC9, EYA2, EZH2, FABP7, FAM111A, FAM32A, FANCE, FANCI, FANK1, FASLG, FBL, FBXL7, FBXO11, FBXO22, FBXO25, FBXO32, FBXO7, FBXW11, FBXW7, FCF1, FDPS, FEM1B, FERMT2, FGD1, FGF14, FGF22, FGF4, FHL2, FHL3, FHOD3, FIGN, FIGNL1, FILIP1L, FKBPL, FLCN, FLI1, FOS, FOSB, FOSL1, FOXA3, FOXC2, FOXD1, FOXD2, FOXD3, FOXE1, FOXE3, FOXF1, FOXG1, FOXI1, FOXI2, FOXK1, FOXL2, FOXN1, FOXN4, FOXP1, FOXQ1, FOXR1, FRA10AC1, FSD1, FST, FTSJ3, FYRD1, FYTTD1, G3BP1, GABPA, GADD45A, GADD45GIP1, GAPDH, GAR1, GAS2L3, GAS6, GCAT, GCFC2, GCH1, GCHFR, GCM1, GCM2, GEM, GEMIN6, GEMIN7, GEN1, GET1, GET3, GGN, GGNBP2, GIGYF2, GIMAP8, GINS3, GLE1, GLI1, GLI3, GLI4, GLRX2, GLRX5, GMCL1, GMNC, GMNN, GNB5, GNL2, GNL3, GNL3L, GNPTAB, GOLIM4, GORASP2, GPATCH1, GPKOW, GPRC5B, GPS1, GPS2, GPX2, GRB2, GRHL3, GRWD1, GSC, GSC2, GSK3A, GSPT1, GSTP1, GTF2A1, GTF2A2, GTF2B, GTF2H1, GTF2H3, GTF2I, GTF2IRD1, GTF3A, GTF3C1, GTF3C4, GTPBP10, GTPBP3, GTPBP4, GZMA, H1-1, H1-2, H1-3, H1-5, H1-7, H2AC1, H2AC15, H2AC25, H2AC4, H2AC6, H2AJ, H2BC17, H2BC3, H3C1, H4C1, HABP4, HACE1, HADH, HAND2, HAUS1, HAUS3, HAUS7, HBP1, HCFC1, HCFC1R1, HDAC1, HDAC3, HDAC7, HDAC8, HDLBP, HEATR1, HECTD1, HECW2, HELLS, HELQ, HERC4, HERC6, HES1, HES4, HES5, HES6, HES7, HEXD, HEXIM1, HEY1, HEYL, HIC2, HINT3, HIRA, HIVEP2, HIVEP3, HJURP, HK1, HLX, HMG20A, HMG20B, HMGA2, HMGN3, HNRNPA2B1, HNRNPD, HNRNPDL, HNRNPH1, HNRNPH3, HNRNPK, HNRNPL, HNRNPM, HNRNPR, HNRNPUL2, HORMAD2, HOXA10, HOXA11, HOXA7, HOXB2, HOXB6, HOXC10, HOXC13, HOXC4, HOXC6, HOXC8, HOXD1, HOXD11, HOXD3, HOXD4, HOXD9, HP1BP3, HR, HRAS, HSF2, HSPA1L, HSPA4, HSPA5, HSPA9, HSPB3, HSPB6, HSPB7, HSPH1, HTATIP2, HTATSF1, HTRA2, HUS1, HUWE1, HYPK, IARS1, IBTK, ICE2, ID4, IFI35, IFIH1, IGF2BP1, IGF2BP2, IGFALS, IGHMBP2, IK, IKBKG, IKZF1, IL12A, IL33, ILF3, IMMP2L, IMP3, IMPA1, INCENP, INF2, ING2, ING3, ING4, INHBA, INO80, INTS1, INTS11, INTS12, INTS4, INTS5, INTS6, INTS7, INTS8, IPO11, IPO13, IPO7, IPO8, IPO9, IQGAP3, IRAK1BP1, IRF2, IRF2BP1, IRF3, IRF4, IRF7, IRF9, IRS1, IRX3, IRX4, IRX5, ISG20, ISL2, ISY1, ITGAM, ITGAV, ITGB1, ITGB1BP1, ITPR3, JAZF1, JMJD1C, JMJD6, JRKL, JUN, JUNB, JUND, KANSL2, KANSL3, KARS1, KAT2A, KAT5, KAT7, KAT8, KATNA1, KCTD1, KDM1B, KDM2A, KDM4A, KDM4C, KDM5A, KDM5B, KDM5D, KDM7A, KEAP1, KHDRBS1, KHSRP, KIAA1191, KIF11, KIF18A, KIF18B, KIF20A, KIF20B, KIF23, KIF2A, KIF2C, KIFC1, KIZ, KLF10, KLF12, KLF15, KLF16, KLF3, KLF5, KLF6, KLF8, KLHDC2, KLHL13, KLHL4, KLHL41, KLHL7, KLK10, KLK6, KLLN, KMT2A, KMT5A, KMT5C, KPNA6, KPNA7, KPNB1, KRT18, KRT7, L3MBTL2, L3MBTL3, L3MBTL4, LANCL1, LAP3, LARP6, LBH, LCOR, LCORL, LDB1, LEO1, LFNG, LHX2, LHX5, LHX8, LHX9, LIG4, LIMS2, LIN28A, LIN9, LLGL2, LMO4, LMO7, LONP2, LPIN3, LPP, LRCH4, LRP1, LRRC59, LRRFIP1, LRWD1, LSM10, LSM11, LSM2, LSM5, LSM7, LTC4S, LTF, LTV1, LUC7L, LUC7L2, LUC7L3, LUZP1, LYAR, LYRM1, LYRM4, LZTS2, MAB21L2, MACROD1, MACROH2A1, MAD1L1, MAD2L1, MAD2L1BP, MAD2L2, MAEA, MAFB, MAFF, MAGEA1, MAGI2, MAGI3, MAK16, MAML2, MAP1S, MAP4, MAPK9, MAPKAP1, MAPRE2, MARCKS, MAT2B, MAX, MBD1, MBD2, MBD3, MBD3L1, MBIP, MBNL1, MBNL2, MBNL3, MCC, MCIDAS, MCL1, MCM5, MCM6, MCM7, MCM9, MCMBP, MCRS1, MCTS1, MDH2, MDM2, MDN1, MEAF6, MECOM, MED11, MED14, MED17, MED18, MED20, MED21, MED22, MED27, MED28, MED30, MED31, MED4, MED6, MED8, MEFV, MEI1, MEN1, MEOX1, MEOX2, MESP2, METTL1, METTL14, METTL3, MGA, MGMT, MIDEAS, MIDN, MIER1, MIS18A, MITF, MLH1, MLH3, MLX, MLXIPL, MMP2, MMS22L, MNT, MOB2, MOCS1, MOCS2, MORC4, MORF4L2, MPHOSPH10, MRFAP1, MRGBP, MRI1, MRM2, MRPL40, MRPL41, MRPS14, MRPS15, MRPS23, MRTFA, MRTFB, MRTO4, MSH3, MSH4, MSH5, MSI1, MSL2, MSRA, MSX1, MTA1, MTA2, MTA3, MTAP, MTF1, MTF2, MTMR2, MTMR3, MTMR6, MTMR8, MTPAP, MTPN, MUC1, MUL1, MUTYH, MVP, MXD1, MXD4, MYB, MYBBP1A, MYBL1, MYBL2, MYC, MYCN, MYEF2, MYH6, MYH8, MYNN, MYO16, MYO18B, MYO1C, MYOG, MYRF, MZF1, NAA10, NAA38, NAB1, NABP1, NABP2, NACA, NACC1, NACC2, NAE1, NANOS3, NAP1L2, NAP1L3, NAP1L4, NAP1L5, NAPRT, NAT14, NAV3, NBN, NCAPD2, NCAPD3, NCAPG, NCAPG2, NCAPH2, NCBP1, NCBP2, NCDN, NCK1, NCLN, NCOA2, NCOA3, NDEL1, NDN, NDOR1, NDUFAF6, NDUFB6, NEDD1, NEDD9, NEIL2, NELFA, NELFB, NELFE, NEMF, NEUROD6, NEUROG2, NFATC1, NFATC3, NFE2L2, NFE2L3, NFIA, NFIC, NFKBIA, NFU1, NFXL1, NFYB, NGRN, NHEJ1, NHP2, NIFK, NIP7, NKAP, NKX3-1, NKX6-1, NLRP1, NMD3, NME1, NOB1, NOC2L, NOC3L, NOC4L, NOD2, NOL10, NOL11, NOL12, NOL6, NOL7, NOL8, NOL9, NOP14, NOP16, NOP2, NOP53, NOP56, NOP58, NOTCH1, NOTCH3, NOVA1, NPAS3, NPC1, NQO2, NR0B1, NR1D1, NR1H2, NR1I3, NR2C1, NR2C2, NR2C2AP, NR2E1, NR2F1, NR2F2, NR3C1, NR4A1, NR4A2, NR4A3, NREP, NRM, NSD1, NSD2, NSFL1C, NSL1, NSMCE3, NSMCE4A, NSRP1, NSUN2, NTAQ1, NTMT1, NUBP2, NUCB2, NUCLEOLIN, NUDC, NUDT1, NUDT16, NUDT21, NUF2, NUFIP1, NUGGC, NUMB, NUP133, NUP153, NUP155, NUP160, NUP188, NUP205, NUP214, NUP35, NUP54, NUP58, NUP85, NUP88, NUP93, NUP98, NUPR1, NVL, NXF1, NXT1, OAS2, OAS3, OAZ2, OAZ3, OCRL, ODF2, OGFR, OGG1, OGT, OIP5, OLIG1, OLIG2, ONECUT2, ORC3, ORC6, OSBPL3, OXR1, P3H1, P3H4, PA2G4, PABPC4, PABPN1, PADI3, PAF1, PAFAH1B1, PAK1IP1, PAN2, PAPOLA, PARL, PARM1, PARP12, PARP9, PASD1, PATL1, PATZ1, PAX1, PAX4, PAX9, PAXBP1, PBX1, PBXIP1, PCBD1, PCBD2, PCBP1, PCBP2, PCBP3, PCF11, PCGF6, PCNA, PCNT, PDC, PDCD2, PDCD2L, PDCD5, PDCD6, PDCD6IP, PDCD7, PDE1B, PDE2A, PDE4DIP, PDGFC, PDLIM1, PDLIM2, PDPN, PDS5A, PDX1, PDZD2, PDZD7, PEG10, PELI1, PELO, PER2, PERP, PES1, PEX14, PEX3, PFDN5, PFN1, PGBD1, PGRMC1, PHACTR3, PHAX, PHB1, PHB2, PHC2, PHF10, PHF21A, PHF3, PHF6, PHGDH, PHIP, PHOX2A, PIAS1, PIAS3, PIDD1, PIGH, PIK3C2A, PIK3C3, PIN1, PINX1, PIP4K2A, PISD, PITX1, PITX2, PIWIL3, PKD2, PKNOX2, PKP2, PLAG1, PLAGL2, PLCD4, PLEKHA2, PLIN2, PLPP7, PLRG1, PLXNA1, PMCH, PMF1, PNISR, PNMA1, PNMA2, PNO1, PNPLA7, PNPT1, POGZ, POLA2, POLB, POLD1, POLD2, POLDIP3, POLE, POLE2, POLE4, POLH, POLL, POLM, POLQ, POLR1A, POLR1B, POLR1C, POLR1D, POLR1E, POLR1F, POLR1G, POLR1H, POLR2A, POLR2B, POLR2C, POLR2D, POLR2E, POLR2H, POLR2I, POLR2L, POLR3A, POLR3B, POLR3C, POLR3D, POLR3F, POLR3H, POLR3K, POMP, PON2, POP4, POP5, POP7, POU3F3, POU5F2, POU6F1, POU6F2, PPAN, PPARD, PPARGC1B, PPAT, PPIE, PPIG, PPIL1, PPIL4, PPM1G, PPP1CA, PPP1CB, PPP1CC, PPP1R12A, PPP1R13B, PPP1R15A, PPP1R7, PPP1R8, PPP2R3C, PPP6C, PPP6R3, PPWD1, PRDM14, PRDM5, PRDM7, PRDX5, PREB, PRELID1, PRICKLE1, PRIM1, PRIM2, PRMT1, PRMT5, PROP1, PROX1, PRPF18, PRPF19, PRPF31, PRPF38A, PRPF38B, PRPF4, PRPF40B, PRPF6, PRPF8, PRRX1, PRUNE1, PRX, PSEN2, PSMA1, PSMA2, PSMA4, PSMA5, PSMA6, PSMA7, PSMB3, PSMB4, PSMB7, PSMC2, PSMC3, PSMC4, PSMC5, PSMC6, PSMD1, PSMD11, PSMD12, PSMD2, PSMD3, PSMD4, PSMD6, PSMD7, PSMD9, PSME3, PSME4, PSRC1, PTAFR, PTBP2, PTGDS, PTGES2, PTGIS, PTGS1, PTGS2, PTH1R, PTMS, PTOV1, PTPA, PTPN11, PTPN22, PTPRH, PTTG1, PTTG1IP, PUF60, PURA, PUS1, PUS3, PWP2, PYCARD, QTRT1, R3HDM4, RAB11FIP4, RAB1A, RAB3GAP1, RAB3IP, RAB8A, RABL6, RAC2, RACGAP1, RAD1, RAD17, RAD18, RAD21, RAD23B, RAD51C, RAD51D, RAD54B, RAD9B, RAE1, RAG2, RALB, RANBP3, RANBP9, RANGRF, RARS1, RASA1, RASD1, RASGRP4, RASL11A, RASSF4, RASSF7, RAVER2, RAX2, RB1CC1, RBAK, RBBP5, RBBP6, RBBP7, RBBP8, RBM11, RBM14, RBM15B, RBM19, RBM22, RBM23, RBM25, RBM27, RBM28, RBM34, RBM38, RBM39, RBM42, RBM47, RBM48, RBM4B, RBM8A, RBMS1, RBMS2, RBMX, RBMXL1, RBX1, RCC1, RCC2, RCHY1, RCL1, RCOR1, RCOR3, REC8, RECQL4, REL, RERE, REST, RETSAT, REV1, REV3L, REXO2, RFC1, RFC3, RFC4, RFC5, RFX2, RFX4, RFX5, RFX7, RFXANK, RGCC, RGN, RGS10, RGS17, RGS7BP, RHNO1, RHOXF1, RILPL1, RINT1, RIOX2, RIPPLY2, RIPPLY3, RIT2, RMI1, RMI2, RNASEH2C, RNF11, RNF130, RNF168, RNF169, RNF216, RNF25, RNF4, RNF40, RNF8, RNGTT, RNPC3, RNPS1, ROGDI, RPA1, RPA2, RPA3, RPA4, RPAIN, RPAP1, RPAP2, RPF2, RPN2, RPP14, RPP21, RPP38, RPP40, RPRD1A, RPRD1B, RPRM, RPS19BP1, RRAGA, RRAGC, RRM1, RRM2, RRM2B, RRN3, RRP1, RRP12, RRP15, RRP9, RRS1, RSBN1, RSBN1L, RSPO1, RSRC1, RTEL1, RTF1, RUNX1, RUNX2, RUNX3, RXRA, RXRB, RXRG, S100A1, S100A13, S100A4, S100A9, SACK1A, SAE1, SAFB, SAGE1, SALL1, SAMD4B, SAP18, SAP25, SAP30, SAP30BP, SARAF, SARNP, SART1, SART3, SASS6, SATB1, SBF1, SCAF11, SCAF4, SCAI, SCAND1, SCAND3, SCML2, SCP2, SDAD1, SDCBP, SDHAF2, SEBOX, SEC13, SEC14L2, SEH1L, SELENOM, SENP1, SENP3, SEPSECS, SEPTIN1, SEPTIN14, SEPTIN4, SEPTIN6, SEPTIN8, SEPTIN9, SERPINA3, SERTAD1, SESN1, SESN3, SET, SETBP1, SETD1A, SETD1B, SETD2, SETD3, SETD7, SF3A1, SF3A2, SF3A3, SF3B2, SF3B3, SF3B5, SFMBT1, SFR1, SFSWAP, SGO2, SHMT1, SHOX2, SHQ1, SHROOM4, SIGMAR1, SIRT6, SIRT7, SIX1, SIX2, SIX4, SIX5, SKA1, SKA2, SKAP1, SKIC2, SLC11A2, SLC25A10, SLC25A22, SLC25A26, SLC2A1, SLC2A9, SLC30A5, SLC30A9, SLC35A2, SLC4A1AP, SLC5A5, SLC67A1, SLC7A6OS, SLTM, SMAD1, SMAD5, SMAD6, SMAD7, SMAD9, SMAGP, SMAP2, SMARCA4, SMARCA5, SMARCAL1, SMARCB1, SMARCD1, SMC1A, SMC1B, SMC2, SMC6, SMCHD1, SMG5, SMG6, SMOX, SMPX, SMUG1, SMYD2, SMYD3, SNAI1, SNAI2, SNAP23, SNAP29, SNAPC1, SNAPC2, SNAPC5, SNCA, SNCB, SNRNP200, SNRNP25, SNRNP27, SNRNP35, SNRNP40, SNRNP70, SNRPA, SNRPA1, SNRPB, SNRPB2, SNRPC, SNRPD2, SNRPD3, SNTG1, SNU13, SNUPN, SNW1, SNX15, SOD1, SOHLH2, SON, SORBS1, SOX10, SOX11, SOX15, SOX18, SOX2, SOX3, SOX4, SOX5, SOX7, SOX9, SP110, SP140L, SP2, SP4, SP5, SPAG17, SPAG7, SPART, SPAST, SPATA2, SPATA24, SPC24, SPC25, SPDL1, SPDYA, SPDYC, SPECC1L, SPEN, SPICE1, SPIRE1, SPMAP2, SPOP, SPOPL, SPRTN, SPRYD4, SPTBN1, SPTBN4, SRA1, SREBF1, SREBF2, SREK1, SRF, SRP19, SRP54, SRP72, SRRM1, SRRM2, SRRM4, SRRT, SRSF1, SRSF10, SRSF11, SRSF2, SRSF3, SRSF6, SRSF7, SRSF9, SSNA1, SSRP1, SSU72, SSX5, ST18, STAMBP, STAP1, STARD9, STAT1, STAT3, STAT5A, STAT5B, STAU2, STN1, STOML2, STRA8, STRAP, STRIP1, STRN3, STUB1, STX16, STX5, STXBP3, SUDS3, SUGP1, SUGT1, SULT1E1, SULT2B1, SUN2, SUN3, SUPT16H, SUPT20H, SUPT3H, SUPT4H1, SUPT6H, SUPV3L1, SUV39H1, SUV39H2, SUZ12, SWAP70, SYCE3, SYCP1, SYF2, SYMPK, SYN1, SYNE1, SYNE4, SYTL4, SYVN1, TADA2A, TADA3, TAF10, TAF11, TAF13, TAF1B, TAF1C, TAF1D, TAF3, TAF4, TAF5, TAF6L, TAF7L, TAF8, TAGLN3, TAP2, TARBP1, TARDBP, TATDN2, TATDN3, TBC1D1, TBC1D2, TBL1Y, TBL3, TBP, TBPL1, TBX1, TBX10, TBX2, TBX20, TBX21, TBX3, TBX5, TBXT, TC2N, TCEAL1, TCEAL5, TCEANC, TCERG1, TCF20, TCF4, TCF7, TCFL5, TCL1A, TCOF1, TCP1, TDP2, TDRD3, TDRD9, TEAD1, TEAD4, TEF, TELO2, TEN1, TENT4B, TEP1, TERF1, TERF2IP, TERT, TESC, TEX10, TEX11, TEX15, TEX47, TFCP2, TFDP2, TFEB, TFIP11, TGFA, TGFB2, THAP11, THAP12, THAP2, THAP5, THOC1, THOC2, THOC6, THRSP, THTPA, THYN1, TIAL1, TICRR, TIGD5, TIMELESS, TIMM50, TINF2, TIPARP, TIPIN, TJAP1, TKTL1, TLX1, TLX2, TMCO6, TMEM144, TMEM163, TMEM170A, TMEM185B, TMEM250, TMF1, TMPRSS11A, TNIP1, TNKS, TNKS2, TNPO1, TNPO2, TNPO3, TOB2, TOE1, TOLLIP, TONSL, TOP3A, TOPBP1, TOR1A, TOR1AIP1, TOX, TOX2, TOX3, TP53, TP53BP2, TP63, TPD52L1, TPP2, TPPP, TPRKB, TPT1, TPX2, TRADD, TRAF6, TRAK1, TRAK2, TREX1, TRIM11, TRIM16, TRIM21, TRIM23, TRIM41, TRIM45, TRIM66, TRIM68, TRIM7, TRIM71, TRIOBP, TRIP11, TRMT10C, TRMT5, TRMT6, TRNAU1AP, TRPC7, TRPS1, TSC22D3, TSC22D4, TSEN2, TSEN34, TSEN54, TSFM, TSGA10, TSPYL1, TSPYL5, TSPYL6, TSR1, TTC19, TTC5, TTF1, TTF2, TUBB1, TUBB3, TUBB4A, TUBB4B, TUBD1, TUBG1, TUBGCP2, TUBGCP3, TUBGCP4, TUBGCP5, TUBGCP6, TUT1, TWIST2, TXN2, TXNDC2, TXNIP, TXNL4A, TXNRD1, U2AF1, U2AF2, U2SURP, UAP1, UBA2, UBA3, UBA5, UBE2C, UBE2D1, UBE2N, UBE2Z, UBE3C, UBIAD1, UBLCP1, UBN2, UBP1, UBR2, UBR4, UBTD2, UBTF, UBXN1, UFD1, UFL1, UFSP2, UHRF1, UNC45A, UNC50, UNCX, UNKL, UPF1, UPF3A, UQCC2, URI1, UROD, USB1, USF1, USP1, USP11, USP15, USP18, USP22, USP36, USP4, USP8, UTP14A, UTP14C, UTP15, UTP18, UTP23, UTP3, UTP4, UTRN, UXT, VAX2, VBP1, VCP, VCPIP1, VEZF1, VEZT, VHL, VPS25, VPS26C, VPS4A, VPS72, WAPL, WASL, WBP11, WBP2NL, WBP4, WDFY3, WDHD1, WNT10B, WRAP53, WT1, WWTR1, XAF1, XBP1, XIAP, XPO5, XPOT, XRCC3, XRCC4, XRCC5, XRN2, XRRA1, YAF2, YARS1, YBEY, YEATS4, YLPM1, YPEL1, YTHDC1, YWHAB, YWHAG, YY1, ZBP1, ZBTB14, ZBTB18, ZBTB21, ZFAND3, ZFP69, ZFP90, ZFTRAF1, ZMYND11, ZNF346, ZNF717, ZSCAN9, ZWINT, ZXDC

Column: EMS117746-supplement-Fig_5.xlsx-Fig_5c-geneID
Genes (36): AURKB, BUB1, BUB1B, BUB3, CDC20, CENPA, CENPB, CENPC, CENPE, CENPF, CENPH, CENPI, CENPK, CENPL, CENPM, CENPN, CENPO, CENPP, CENPQ, CENPS, CENPT, CENPU, CENPV, CENPW, CENPX, CPAP, IDUA, KNTC1, MAD1L1, MAD2L1, MAD2L1BP, PPP1CA, PTPA, TRIP13, ZW10, ZWILCH
